Gene lists read by software from the paper's tables and supplementary files (Rummagene). Names were converted to human gene symbols, whatever the organism studied; row order is not kept.

Genes (307): MED8, PPP2R1A, EIF2S1, SUMO1, DYNLT1, SMAD4, RRAGA, SNRPD2, DLG1, STX7, HSPA9, EHMT1, ATP6V1B2, STAT2, EIF2B3, RSU1, RPA1, NCOR2, IFT57, COG7, SAFB, VDAC1, NASP, PTPN6, NELFA, OSGEP, UBQLN1, LARS1, RCOR1, ACTR1A, PSMG1, RAB5B, MRPL39, AP3B1, SEC24A, UVRAG, RAD50, RPL14, SNU13, SMN2, PDHX, COMMD3, PSMB7, COX4I1, GINS3, SP1, SNF8, PSMB1, DYNLRB1, BABAM1, DDX23, HDAC5, LUC7L2, RPL10A, EIF4E, VAPA, EIPR1, EIF3L, VCL, CAPZB, TTC8, MMS19, CAPN1, SSBP4, SEC16A, EP300, RPTOR, IARS1, CDH3, PCM1, CHMP2B, ILF3, EIF3F, PSMA1, HSP90AA1, NOL10, DDX56, CBL, TMOD1, KPNA3, GON7, KIF3A, RABEP1, IFT88, XRCC6, EEF1G, SIN3A, FARSB, PFDN1, PAXBP1, TSLIG3B, CYC1, STK24, IRF9, POLD1, AHSA1, ARCN1, SDHB, VBP1, DNMT3A, COG3, ANK1, MCM4, UQCRFS1, VPS50, BBS7, TAF5, VARS1, SUMO2, VPS35, VPS37C, SNX2, SPTBN1, NPLOC4, CCNK, PHB2, VPS53, EXOC4, PPP2CB, NDUFB7, THOC1, PRPSAP2, MRE11, TIPIN, AP3M1, SNAP23, ANAPC7, SRSF6, MAPK9, RAB5C, NAA15, EBNA1BP2, VPS41, GEMIN2, SKIC2, AMDHD2, NXF1, GINS2, OGN, MCM5, AP3S1, SEC23A, DCTN4, RPA2, MAP1LC3B, VPS26A, TMED4, PRKACB, PSMA6, EXOC6, DLD, TOMM22, CDC27, KLHL9, GEMIN5, TRAPPC8, GET4, MLST8, CDK13, VPS52, GTF2H1, LTV1, EIF2S2, COPZ1, PIBF1, EEF1E1, THRAP3, PHB1, GINS4, TRIM28, WAC, WAPL, GNAI3, SMAD2, ARID1A, HYOU1, MTCH2, STX12, COPS2, CDCA8, CRNKL1, STX18, ADD1, TP53RK, DLAT, CBX1, AP1G1, AFAP1, CUL4A, MRPL40, SRRM2, COPS8, TUBG1, DYNC1LI2, RNF31, CEBPZ, CAPZA2, SMARCC2, MAP2K4, VPS36, CTNND1, NUP93, TSG101, COG8, LIN7C, TUBGCP2, KIF3B, CHMP4B, GTF3C4, COPS3, MYO1C, WDR26, ZC3H18, SKIC3, PDS5B, RAB2A, ZAP70, PSMB3, MATR3, ZNF24, POLD3, AP1B1, COPS7A, DPCD, NFKB2, DDX20, MRTO4, PSMB6, RIGI, SAFB2, CASK, COMMD10, CDK12, NOL9, EXOC5, ZW10, CFDP1, CBX4, MRPL12, TRIM25, CBR4, PPP2R1B, BOD1L1, POLR1A, SMARCD2, ELOC, TECR, PCCA, CDC23, MRPL41, CDK7, LSM2, EIF3D, SRC, STX3, YWHAQ, GLUD1, ACTR3, ARID2, FLNA, PSMC6, RARS1, RTCB, PPP2R2A, NDUFV1, SSBP2, NFKB1, MTOR, THOC5, NDC80, IFT81, SMAD3, NUP153, GTF3C5, WASHC4, LIG1, CDH1, AP2A2, CBX5, COG6, AP3D1, SNRNP200, RBCK1, TPM2, VDAC2, VPS25, WIZ, RTRAF, STX5, RAB1B, GNPDA1, VPS18, PPP2R2B, CEP131, MAT2B, PSMD3, SNRPA1, VPS33A, TCP1, PPP2CA, HSPA1B, ACIN1, TUBGCP3, TLN1, GABARAPL2, ATG4B, ERBB2
Column: mmc4.xls-Table_S3-Deleted_Gene
Caption: with a reduction in the expression of their encoded protein (Mann-Whitney, p < 0.05; **Table S3**)  Table S3. Collateral Loss Events Associated with Hemizygous Deletion, Related to Figure 3

Genes (25): GNPDA2, PPP2CB, SMARCC2, PDCD10, PPP2CA, COPB2, COG3, SYNPO, MAT2A, SEC24D, GLUD2, RPTOR, CCNH, SMAD4, UQCRC2, MCM7, RNF31, XRCC5, VPS25, COG6, COPS4, SMAD2, GON7, DCTN4, KIF3A
Column: mmc4.xls-Table_S3-Individual_significant_subunits_mRNA_expression
Caption: with a reduction in the expression of their encoded protein (Mann-Whitney, p < 0.05; **Table S3**)  Table S3. Collateral Loss Events Associated with Hemizygous Deletion, Related to Figure 3

Genes (62): SNF8, HSPA1L, EIF3M, SAFB, MAP1LC3B, ANAPC5, COG6, PPP2CB, GEMIN5, PPP2R2B, PDHX, VPS37C, OGDH, GPS2, AP3S1, CDH3, AP3B1, PPP2CA, HSP90AA1, COPB1, SRCAP, SMARCC2, DLAT, GTF3C4, SAMM50, EIF3L, GINS2, OSGEP, GINS3, LUC7L, SMC3, MPHOSPH10, GON7, CAPZA1, GPS1, PPP2R2A, SF3B1, SAFB2, SMN2, HSD17B12, SMAD2, SMARCE1, ARID2, VPS25, ZNF397, EIF3D, SRRT, CDH1, BYSL, GABARAPL2, AHSA1, GTF3C5, PRPSAP1, TSG101, SPTAN1, CBX8, SMAD4, MRPL50, COG3, POLR1B, GTF2H2, SF3A2
Column: mmc4.xls-Table_S3-Complex_members_on_same_chromosome
Caption: with a reduction in the expression of their encoded protein (Mann-Whitney, p < 0.05; **Table S3**)  Table S3. Collateral Loss Events Associated with Hemizygous Deletion, Related to Figure 3

Genes (35): ISG15, SMN2, SEPTIN6, FEN1, TIPIN, SFPQ, CSTF2T, PABPC1, CYFIP2, NXF1, PSMG3, MED26, PLEKHO2, AHSA1, ZWINT, DCUN1D2, BABAM1, HDAC5, CHD5, FAM8A1, SRPK2, LIN7C, DPCD, WAC, DPF2, EIF3CL, WDR26, STX3, BRD7, RFC1, YY1, LRWD1, DKC1, MCMBP, WIZ
Column: mmc2.xls-Table_S1-BrCa-Core_Unique_Members
Caption: identified a high-confidence set of 285 complexes encompassing 1,116 distinct proteins (Figure S1 and **Table S1**)  Table S1. BrCa-Core Complex Composition, Related to Figure 1

Paper: PMC5660599
